Paper: PMC10776601 (part 5 of 47)
Source: Rummagene, which extracts columns of genes from supplementary tables. Genes are given as human symbols even where the study used another organism, and not in the table's order.

Column: 41598_2024_51427_MOESM2_ESM.xlsx-4_shScrDMSO_Jensen_Enrichr-Unnamed_30
Caption: DMSO and shMfn1 TMZ cells, respectively, detected in three replicates per condition (Supplementary Dataset **S1**)  Supplementary Dataset S1
Genes (153): ACLY, ACOT7, ACP1, ACTN1, ACTN4, ADAM10, ADAM17, ADSL, ANLN, ANXA2, ANXA5, AP1B1, AP2M1, APEX1, APLP2, ARCN1, ARPC2, ARSB, ATP1B3, ATP6AP1, ATP6V1A, ATP6V1G1, B2M, B3GNT2, BOC, CALM1, CAPRIN1, CBX1, CBX3, CD2AP, CDK2, CLIC1, CMPK1, COL1A1, COPS4, CP, CPE, CTSB, CTSC, CTSD, CYCS, DAG1, DBNL, DCT, DHFR, DIP2B, DKK3, DYNC1H1, EEF1A1, EIF2A, EIF3A, EIF3G, ENG, EZR, FN1, FUS, GAA, GALK1, GLRX3, GNAS, GNG12, GSR, HNRNPH1, HSP90AA1, HSPA2, HSPA4, HSPG2, IDH1, IFNAR2, IGF2R, ILF3, ITIH2, ITM2B, KARS1, KRT8, LAMP2, LRRC4B, MAGOHB, MANBA, MAP2K1, MCAM, MCM2, MCM3, MCM6, MDH1, MIF, MINPP1, MMP14, MYADM, MYH9, MYL6, NEDD4, NME1, NSFL1C, NUCLEOLIN, P4HB, PABPC1, PDIA3, PGAM1, PGD, PGP, PLAUR, PPA1, PPT1, PSAT1, PSMA3, PSMA4, PSMD1, PSMD3, PSME3, PTGDS, RAB7A, RAC1, RANGAP1, RAP2B, REXO2, RPL18, RPL26, RPL27, RPS11, RPS13, RPS20, RPS6, RPS7, RPS8, SERPINF1, SLC25A5, SNCA, SORT1, SPTBN1, SRSF2, STMN1, STX12, STX7, SULF2, TALDO1, TCP1, THOP1, TIMP2, TLN1, TM4SF1, TMEM106B, TMPO, TPD52L2, TPI1, TXNDC5, VCL, VCP, VIM, VPS28, VPS35, VPS37B, VPS37C

Column: 41598_2024_51427_MOESM2_ESM.xlsx-4_shScrDMSO_Jensen_Enrichr-Unnamed_31
Caption: DMSO and shMfn1 TMZ cells, respectively, detected in three replicates per condition (Supplementary Dataset **S1**)  Supplementary Dataset S1
Genes (138): ACO2, ACTN1, ACTN4, ADAM10, ADAM17, ANP32B, ANXA1, ANXA2, ANXA5, AP1B1, APEX1, ARSA, ATP1B3, ATP6AP1, CA14, CALM1, CALU, CANX, CAPRIN1, CD2AP, CD44, CD9, CDC37, CHID1, CHMP4B, COL5A3, COPA, CPE, CS, CTSA, CTSB, CYCS, DAG1, DCT, DDB1, DDX39B, DIP2B, DNAJA1, DNAJC3, DPYSL3, EEF1A1, EEF1A2, EIF2A, EIF5, ENG, EWSR1, EZR, FABP5, FKBP1A, FKBP4, FUCA1, FUS, GAA, GART, GNG12, GOT1, HNRNPA3, HNRNPC, HNRNPF, HSPA2, HSPA4, HSPA8, HSPG2, IDH2, KRT8, LAMB2, LGMN, MARCKS, MCM2, MDH2, ME1, MFGE8, MMP14, MTAP, MYH9, NAMPT, NECAP2, NME1, NPC1, NRCAM, NUCLEOLIN, PAFAH1B2, PDIA3, PGAM1, PGD, PKM, PLBD2, PPA1, PROCR, PSMC2, PSMC5, PSMC6, PTGDS, QSOX1, RAB10, RAB11A, RAB14, RAB5C, RAB7A, RANGAP1, RAP2B, RCC2, RPL13A, RPL24, RPL26, RPS10, RPS12, RPS24, RPS5, RPS6, RPS7, RPS8, SDC4, SEMA4C, SERPINF1, SERPINH1, SH3GL1, SIL1, SLC25A5, SNCA, SND1, SORT1, SPARCL1, SPTAN1, ST6GAL1, STX7, TCEA1, TF, TIMP2, TPI1, TWSG1, TXNDC5, UBAP2L, UCHL3, VCL, VPS28, VPS35, VPS37C

Column: 41598_2024_51427_MOESM2_ESM.xlsx-4_shScrDMSO_Jensen_Enrichr-Unnamed_32
Caption: DMSO and shMfn1 TMZ cells, respectively, detected in three replicates per condition (Supplementary Dataset **S1**)  Supplementary Dataset S1
Genes (138): ACO2, ACOT7, ACTN1, ACTN4, ADAM10, ADAM17, ANXA1, ANXA2, AP1B1, AP2M1, APEX1, APLP2, ARSA, ATP1B3, ATP6V0D1, ATP6V1A, ATP6V1B2, B2M, BROX, BTD, CALM1, CALR, CALU, CANT1, CANX, CAP1, CAPZA2, CBX1, CD2AP, CD44, CD9, CHID1, CHMP3, CHMP4B, CMPK1, COL5A3, CTSA, CTSB, CTTN, CYCS, DBNL, DDX17, DIP2B, EEF1A1, EEF1G, EEF2, EIF3E, EIF3L, EIF5, ENG, EPDR1, ERP29, EWSR1, FN1, GAA, GAPDH, GLRX5, GNAS, GNB1, GOT2, GSTO1, HNRNPA2B1, HSP90AA1, HSPA4, HSPA8, HSPG2, IDH1, IDH2, IGF2R, ILF3, ITPA, L1CAM, MAP2K1, MDH1, MDH2, METRN, MIF, MMP14, MOGS, MYADM, MYL6, NAP1L1, NEDD4, NSFL1C, NUCLEOLIN, PACSIN2, PAFAH1B1, PDIA3, PDIA6, PGAM1, PGP, PHGDH, POSTN, PPA1, PPP5C, PPT1, PRMT1, PSMA4, PSMC2, PSMD1, PSME3, QPCT, RAB10, RAB14, RAB7A, RANGAP1, RAP2B, REXO2, RPL12, RPL27, RPL28, RPS13, RPS20, RPS23, RPS5, RPS9, RPSA, SDC4, SERPINF1, SHMT2, SLC25A5, SNRPB, SNRPD3, SNRPG, SOD1, SORT1, SSBP1, STMN1, STX7, TAGLN2, TF, TIMP1, TMEM106B, TMOD3, TMPO, TPM1, VPS35, VPS37B

Column: 41598_2024_51427_MOESM2_ESM.xlsx-4_shScrDMSO_Jensen_Enrichr-Unnamed_33
Caption: DMSO and shMfn1 TMZ cells, respectively, detected in three replicates per condition (Supplementary Dataset **S1**)  Supplementary Dataset S1
Genes (130): ACLY, ACOT7, ACTN1, ADAM10, ADAM17, ADAM9, ANXA2, AP1B1, APEX1, APLP2, ARL3, ATP6V0D1, ATP6V1B2, ATP6V1E1, BLVRA, BMP1, CD47, CD9, CDK2, CHID1, CHMP4B, COL1A1, COPS4, CPD, CPE, CTSA, CTSD, CTTN, CYB5A, CYCS, DBNL, DDB1, DDX17, DDX39B, DDX5, DKK3, DNAJB11, EEF1D, EIF2A, EIF3H, EIF3I, EIF4G1, EIF5A, ERP29, EWSR1, EZR, FKBP1A, FLII, FN1, GLB1, GLRX5, GNB1, GNS, GRB2, GSR, GUSB, HNRNPL, HSPA2, HSPA4, HSPA8, HSPE1, HSPG2, ITGA4, ITGA6, KRT78, KRT8, MAP2K1, MCM6, MET, METRN, MIF, MMP14, MYADM, MYL6, NAP1L1, NEDD4, NEO1, NHLRC3, NRCAM, NSFL1C, PABPC1, PAFAH1B1, PDIA6, PGAM1, PGK1, PLAUR, PLSCR1, PMEL, POSTN, PPIA, PPIH, PPM1L, PPP5C, PSMA1, PSMA2, PSMC6, PSME3, PSPH, RAB14, RAD23B, RAP2C, RCC2, RDX, RPL24, RPL26, RPL27, RPS12, RPS3A, RPS6, RPS7, RPS8, SERPINF1, SET, SLC25A5, SND1, SNRPG, ST6GAL1, STX7, TAGLN2, TALDO1, TAX1BP3, TBCA, TF, TM4SF1, TPM4, TPP2, TWSG1, UBAP2L, VPS28, VPS35

Column: 41598_2024_51427_MOESM2_ESM.xlsx-4_shScrDMSO_Jensen_Enrichr-Unnamed_34
Caption: DMSO and shMfn1 TMZ cells, respectively, detected in three replicates per condition (Supplementary Dataset **S1**)  Supplementary Dataset S1
Genes (129): ACLY, ACOT7, ACTN4, ADAM17, ANP32A, ANXA1, ANXA5, AP1B1, AP2B1, APLP2, ARSA, ATF6B, ATP1B3, ATP6AP2, B2M, B3GNT2, BROX, BTD, CALM1, CALR, CALU, CANX, CBX3, CCT3, CD2AP, CD47, CDH13, CDK2, CHID1, CHMP3, CMPK1, COPG2, COPS7A, CP, CPD, CTTN, CYB5A, CYCS, DBNL, DCT, DDR2, DDX17, DDX39B, DIP2B, DLD, DNAJA1, EEF1A1, EFHD2, EIF3A, EIF3F, EIF3G, EIF3L, EZR, FBLN1, FUCA1, GALM, GAPDH, GLRX5, GNAS, GNB1, GOT2, GRB2, H4C1, HNRNPH1, HPRT1, HSP90AA1, HSPA2, IDH2, IGSF8, ILF2, ITGA6, KARS1, LAMB1, LGMN, MAGOHB, MAP2K1, MFGE8, MYH9, NCSTN, NHLRC3, NPC1, NPM1, NUCLEOLIN, PABPC1, PCOLCE, PFN1, PGAM1, PGD, PPIB, PPIH, PSMA1, PSPC1, QPCT, RAB10, RAB14, RAB1B, RAB5C, RAC1, RANGAP1, RPL13A, RPL26, RPL28, RPS8, RPSA, SEMA4C, SERPINF1, SH3GL1, SHISA5, SIL1, SLC25A5, SND1, SNRPD3, SOD1, SORT1, SPARCL1, SPTAN1, SRSF2, SSBP1, STRAP, SUMF1, TALDO1, TF, TLN1, TPM1, TPM3, UNC5C, VCL, VPS28, YWHAZ

Column: 41598_2024_51427_MOESM2_ESM.xlsx-4_shScrDMSO_Jensen_Enrichr-Unnamed_35
Caption: DMSO and shMfn1 TMZ cells, respectively, detected in three replicates per condition (Supplementary Dataset **S1**)  Supplementary Dataset S1
Genes (120): ACOT7, ACTN4, ADAM10, ADAM9, ANXA1, ANXA5, AP1B1, AP2B1, AP2M1, ATP6AP2, ATP6V0D1, ATP6V1G1, B2M, BLMH, BLVRA, CACYBP, CADM1, CANX, CAPRIN1, CCT2, CCT3, CD2AP, CD44, CD9, CHID1, COPG1, CP, CPD, CPE, CRK, CTSD, CYCS, DBNL, DDB1, DDR2, DIP2B, DLD, DPP7, EEF1A2, EEF1D, EFNA5, EIF2A, EIF3C, EIF3H, EIF3I, ERP29, EWSR1, EZR, FLII, FN1, GART, GNAS, HIC2, HPRT1, HSPA4, HSPA8, HSPE1, HSPG2, IDH1, IDH2, IFNAR2, IQGAP1, ITGA4, ITGA6, KARS1, KRT8, MANBA, MAPRE1, MIF, MOGS, NAPA, NHLRC3, NME1, NPC1, NUCLEOLIN, NUDC, PDIA4, PFN1, PGD, PKM, PLAUR, POFUT4, PPIH, PPT1, PROCR, PSMA3, PSMC3, PSME3, RAB14, RAB1B, RAB7A, RANGAP1, RAP2B, RBM8A, RCC2, REXO2, RPL26, RPL28, RPS5, RPS6, RPSA, SDC4, SEMA4C, SERPINF1, SFPQ, SHMT2, SLC25A5, SORT1, TALDO1, TBCA, TCEA1, TF, TKT, TPM3, TSG101, TYR, UBE2N, VPS28, VPS37B, YWHAG

Column: 41598_2024_51427_MOESM2_ESM.xlsx-4_shScrDMSO_Jensen_Enrichr-Unnamed_36
Caption: DMSO and shMfn1 TMZ cells, respectively, detected in three replicates per condition (Supplementary Dataset **S1**)  Supplementary Dataset S1
Genes (125): ACOT7, ACTN4, ADAM10, ADAM17, AGT, AKR1A1, ALDOC, ANXA1, ANXA5, AP1B1, ATP1B3, ATP6AP1, ATP6V1G1, BLVRA, CALM1, CALR, CANX, CAPZA2, CD2AP, CD44, CD47, CDV3, CHMP2A, CHMP4B, COL1A1, COPE, COPG2, COPS7A, CP, CS, CTSB, CTTN, DDB1, DLD, DNAJA1, DNAJC3, EEF1A1, EIF3A, EIF3G, ERP29, ETF1, EWSR1, EZR, FKBP4, FLII, FSTL1, FUS, GAA, GALM, GAPDH, GART, GLG1, GLRX3, GNAS, GNB1, GOT2, GSR, HDGF, HNRNPK, HPRT1, HSPE1, HSPG2, HYOU1, IGF2R, ILF2, ITGA6, ITPA, KIF23, LDLR, MAGOHB, MANBA, MCM3, MET, NME1, NPC1, NSFL1C, NUCB1, NUCLEOLIN, PABPC1, PDIA4, PLBD2, PMEL, POFUT4, POSTN, PPID, PPT1, PRDX6, PSAP, PSMA2, PSPC1, PSPH, RAP2B, RBM8A, RHOG, RPL24, RPL28, RPL35A, RPS11, RPS13, RPS3A, RPS5, RPS6, RPS9, SDC4, SERPINF1, SHMT2, SLC25A4, SLC39A10, SND1, SNRPE, SOD1, SRI, SRSF2, SSBP1, STC1, STX12, STX7, TCP1, TLN1, TPI1, TPT1, TWSG1, UNC5C, VCL, VPS28

Column: 41598_2024_51427_MOESM2_ESM.xlsx-4_shScrDMSO_Jensen_Enrichr-Unnamed_37
Caption: DMSO and shMfn1 TMZ cells, respectively, detected in three replicates per condition (Supplementary Dataset **S1**)  Supplementary Dataset S1
Genes (121): ACLY, ACTN1, ADAM9, ALDOA, ANP32B, ANXA2, AP1B1, AP2B1, AP2M1, APEX1, APLP2, ATP6V0D1, B2M, B3GNT2, BMP1, BTD, CALR, CANX, CD2AP, CD44, CD47, CD63, CDC42, CMPK1, COL1A1, COPG1, COPS7A, CPE, CTSB, CTTN, DBNL, DHFR, DLD, EEF1A1, EEF1A2, EIF3A, EIF3E, ENG, ERP29, EZR, FBLN5, FLII, FUCA1, GAPDH, GAS1, GLG1, GLRX5, GNAS, GNB1, GOT2, GRB2, GSTP1, HNRNPAB, HNRNPL, HSP90AA1, HSPG2, IGF2R, IGFBP4, IQGAP1, ITGA6, KRT8, LAMB1, LAMB2, MAGOHB, MANBA, MAP2K1, MAPRE1, MCM3, MFGE8, MIF, MINPP1, MOGS, MYADM, MYH9, NCSTN, NEU1, NHLRC3, NME1, NUCB1, NUCLEOLIN, PAFAH1B1, PDIA6, PGD, PKM, PLD3, PPIA, PPIB, PPT1, PSMA1, PSMA3, PSMA6, PSME3, PSPC1, RAB14, RAB1A, RAB7A, RPL24, RPL27, RPL28, RPS23, RPS7, RPSA, SFPQ, SHISA5, SLC25A5, SLC39A10, SMPDL3A, SND1, SNRPA1, SNRPB, SOD1, STC1, TALDO1, TF, TMEM106B, TPM3, TXN, VCL, VPS26A, VPS28, YWHAZ

Column: 41598_2024_51427_MOESM2_ESM.xlsx-4_shScrDMSO_Jensen_Enrichr-Unnamed_38
Caption: DMSO and shMfn1 TMZ cells, respectively, detected in three replicates per condition (Supplementary Dataset **S1**)  Supplementary Dataset S1
Genes (113): ACTN1, ACTN4, ADAM9, ALDOC, ANXA1, ANXA2, ATP1B3, ATP6V0D1, ATP6V1A, ATP6V1B2, ATP6V1H, BROX, CALM1, CANX, CD2AP, CD44, CD47, CD63, CD9, CHMP4B, COL1A1, COL5A3, COPA, COPS7A, CS, CTTN, CUL1, DBNL, DCT, DDX6, DKK3, DLD, EEF1A1, EHD1, EIF4G1, EIF5A, ERP29, EZR, FASN, FUCA1, GALNS, GAPDH, GLB1, GNS, GSTP1, H4C1, HNRNPC, HSP90AA1, HSP90B1, HSPA4, HSPG2, HSPH1, IDH2, IDI1, ITPA, KARS1, KPNB1, KRT8, MAN2A1, MCM2, MCM6, MMP14, MYADM, MYH9, MYL6, NEDD4, NPC1, NUCB1, NUCLEOLIN, OTUB1, P4HB, PABPC1, PAFAH1B1, PCOLCE, PDIA4, PGD, PLAUR, PMEL, PPIB, PPP5C, PPT1, PSMB6, PSMC1, RANGAP1, RAP1A, RPL13A, RPL24, RPL26, RPL27, RPS10, RPS23, RPS24, RPS8, SEMA4C, SERPINF1, SHMT2, SLC25A5, SND1, SSBP1, STX12, STX7, TAGLN2, TCEA1, TF, TPI1, TSN, TUBA4A, TWF1, TYR, UCHL3, VCL, VPS26A, VPS28

Column: 41598_2024_51427_MOESM2_ESM.xlsx-4_shScrDMSO_Jensen_Enrichr-Unnamed_39
Caption: DMSO and shMfn1 TMZ cells, respectively, detected in three replicates per condition (Supplementary Dataset **S1**)  Supplementary Dataset S1
Genes (118): ACTN4, ADAM10, ADAM17, ADAM9, APEX1, ARPC2, ARSB, ASNS, ATP6AP1, ATP6V0D1, ATP6V1A, CALR, CANT1, CD2AP, CD44, CD63, CDC42, CDH13, CHMP3, CHMP4B, CMPK1, COPE, COPS4, CST3, CYCS, DCT, DNAJB11, EDF1, EEF1A1, EIF2A, EIF3C, EIF3F, ENG, ERP29, EWSR1, FASN, FKBP3, FKBP4, FLII, GAA, GALC, GALNS, GAPDH, GLRX3, GNAS, GNB2, H3C1, HNRNPK, HNRNPL, HSPG2, ILF2, IQGAP1, IST1, ITGA6, KPNB1, MAP2K1, MAPRE1, MCM2, MCM3, MIF, MLANA, MMP14, MOGS, MTAP, MYL6, NAPA, NDRG1, NME1, NPC1, PABPC1, PAFAH1B1, PDIA6, PFDN2, PFN1, PGD, PLBD2, PMEL, PPA1, PPIB, PPT2, PRDX1, PRDX4, PROCR, PSMC2, PSMD12, RAB14, RAB5C, RAB7A, RPL26, RPL27, RPL28, RPS5, RPS6, SERPINF1, SHMT2, SLC25A4, SLC25A5, SND1, SNRPE, SOD1, SORT1, SPARCL1, TAGLN2, TALDO1, TAX1BP3, TCP1, TF, TLN1, TM4SF1, TMEM106B, TSG101, TSPAN4, TWF1, TXN, USP5, VPS26A, VPS37C, YWHAZ

Column: 41598_2024_51427_MOESM2_ESM.xlsx-4_shScrDMSO_Jensen_Enrichr-Unnamed_40
Caption: DMSO and shMfn1 TMZ cells, respectively, detected in three replicates per condition (Supplementary Dataset **S1**)  Supplementary Dataset S1
Genes (99): ACO2, ACTN1, ADAM10, ADAM17, ADAM9, AHCY, ALDOA, ANXA1, APEX1, APLP2, APOE, ARPC3, ARSA, ATP1A1, ATP1B3, CALM1, CD2AP, CD44, CD47, CDH13, CDK2, CHMP3, CHMP4B, CMPK1, COPA, COPS7A, DCTN2, DKK3, EEF1A1, EEF1A2, EHD4, EIF3A, EIF3B, EIF3C, ERP29, EWSR1, EZR, FIGNL1, FSTL1, GALC, GLO1, GLRX3, GLRX5, GNB2, HPRT1, HSPG2, IGSF8, IQGAP1, ITGA6, KRT78, LMAN2, MCM3, MET, MTAP, MTHFD1, MYL6, NAPA, NPC1, NUCB1, OAF, PDIA4, PDIA6, PFKP, PFN1, PGD, PMEL, PPP5C, PROCR, PSAT1, PSME3, RAB10, RAB11A, RAB14, RACGAP1, RPL26, RPL28, RPS3A, RPS6, SDC4, SDCBP, SND1, SNRPB, SNX3, SOD1, STUB1, SYNGR2, TAGLN2, TCP1, THOP1, TLN1, TMOD3, TSG101, TXNDC5, UNC5C, VCP, VPS26B, VPS28, VPS37B, YWHAZ

Column: 41598_2024_51427_MOESM2_ESM.xlsx-4_shScrDMSO_Jensen_Enrichr-Unnamed_41
Caption: DMSO and shMfn1 TMZ cells, respectively, detected in three replicates per condition (Supplementary Dataset **S1**)  Supplementary Dataset S1
Genes (112): ACOT7, ACTN1, ACTN4, ADAM17, AK2, AP2B1, ARCN1, ARL3, ATP1A2, ATP6V0D1, ATP6V1A, CACYBP, CALR, CANX, CD109, CD2AP, CD44, CD63, CDH13, CHMP3, CMPK1, COPA, COPS4, CTSA, CTTN, CYCS, DDR2, DKK3, DLD, DNAJC3, DPP7, EEF1A1, EEF1A2, EIF3A, EIF4G1, EIF5, ENG, ERP29, EXTL2, EZR, FKBP4, GALNS, GAPDH, GART, GLB1, GLG1, GNB2, HNRNPL, HSP90B1, HSPA9, ILF3, IQGAP1, ITGA4, ITGA6, ITM2B, MAPRE1, MCM3, MET, MGAT5, MIF, MOGS, MTAP, MTHFD1, MYADM, MYH9, MYL6, NCSTN, NDRG1, NEDD4, NPC2, P4HB, PCBP1, PCOLCE, PGAM1, PGP, PKM, PPA1, PPIA, PPIB, PPIH, PRDX1, PRDX6, PSMA6, PSME3, RAB10, RAB14, RAB5C, RAP2C, RPL12, RPL13A, RPL26, RPL28, SERPINF1, SET, SHMT2, SLC25A4, SLC25A5, SNRPB, SPARCL1, SSBP1, STX7, TAGLN2, TCN2, TF, THBS1, TMOD3, TPT1, TSG101, TYRP1, VCL, VPS26B, VPS4B

Column: 41598_2024_51427_MOESM2_ESM.xlsx-4_shScrDMSO_Jensen_Enrichr-Unnamed_42
Caption: DMSO and shMfn1 TMZ cells, respectively, detected in three replicates per condition (Supplementary Dataset **S1**)  Supplementary Dataset S1
Genes (98): ACLY, ACTN4, ADAM10, AGRN, AK3, ANP32E, APEX1, ARPC2, ATP1A1, ATP6V0D1, ATP6V1A, B3GNT2, BROX, CANX, CAPRIN1, CD109, CD44, CD9, CDC42, CS, DDX39B, DKK3, DLD, EEF1A2, EEF2, EIF4G1, ERP29, EWSR1, EZR, FKBP1A, FKBP4, FLII, GALC, GAPDH, GLG1, GNAS, GNB1, GRN, HSP90B1, HSPA8, HSPG2, KARS1, LDHA, LGMN, MAN1C1, MAN2B2, MCM5, MET, MIF, MLANA, MMP14, MTAP, MTHFD1, MYADM, NECAP2, NME1, NUCB1, OTUB1, PCBP2, PKM, PMEL, POFUT4, PPIB, PRDX2, PSMB3, PSMC1, RAB10, RAB1B, RAB5C, RAB7A, RANGAP1, RPL11, RPL12, RPL24, RPL26, RPL27, RPS5, RPS6, RPSA, SDCBP, SERPINH1, SHMT2, SLC25A5, SLC3A2, SNRPB, SNX1, SPARCL1, TAGLN2, TALDO1, TCEA1, TCP1, THOP1, TSG101, VCL, VCP, VPS28, VPS37C, VPS4A

Column: 41598_2024_51427_MOESM2_ESM.xlsx-4_shScrDMSO_Jensen_Enrichr-Unnamed_43
Caption: DMSO and shMfn1 TMZ cells, respectively, detected in three replicates per condition (Supplementary Dataset **S1**)  Supplementary Dataset S1
Genes (107): ACLY, ACTN4, ADAM10, ADAM9, ANXA5, ARL3, ARPC5, ATP1A1, ATP6V0D1, ATP6V1B2, CALM1, CANX, CD44, CD63, CDK2, CMPK1, COPS7A, CPE, CTTN, CYCS, DDR2, DLD, DNAJB11, DNAJC3, EIF3B, ENG, ERP29, EWSR1, FKBP3, FN1, GALM, GLA, GLB1, GNAS, GNB1, GOT1, GRN, HPRT1, HSP90B1, HSPA4, HSPG2, HSPH1, IQGAP1, ITGA6, KARS1, LDHA, LDHB, LMAN2, LTA4H, MAPRE1, MCM5, MCM6, MYADM, MYL6, NDRG1, NECAP2, NUCLEOLIN, PAFAH1B1, PDXK, PFN1, PGD, PMEL, POFUT4, PPA1, PPIB, PPT1, PRDX1, PSMA2, PSMB4, PSME3, RAB14, RAB5C, RAB7A, RANGAP1, RAP2B, REXO2, RPL11, RPL24, RPL27, RPS15A, RPS23, RPS28, RPS3A, SDC4, SHMT2, SLC25A4, SLC39A10, SMPDL3A, SND1, SNX2, SNX3, SPARCL1, ST3GAL6, STC1, TALDO1, TAX1BP3, TCN2, TF, TLN1, TPP2, TSG101, TSPAN9, TXN, TYRP1, VPS28, VPS4B, YWHAZ

Column: 41598_2024_51427_MOESM2_ESM.xlsx-4_shScrDMSO_Jensen_Enrichr-Unnamed_44
Caption: DMSO and shMfn1 TMZ cells, respectively, detected in three replicates per condition (Supplementary Dataset **S1**)  Supplementary Dataset S1
Genes (102): ADAM10, ADAM9, ALDOC, ARL3, ATP6V1A, ATP6V1B2, CALU, CANX, CCL5, CD2AP, CD44, CDH13, CMPK1, COPA, CPE, CTSA, CTTN, DCT, DNASE2, EEF1A2, EEF2, ENG, EZR, FBLN5, FKBP4, FLII, FUCA1, GAPDH, GLG1, GSTM2, GSTP1, HNRNPC, HPRT1, HSP90B1, HSPD1, HSPG2, ILF3, ITPA, KPNB1, KRT8, LDHA, LDHB, MAN2A1, MAN2B2, MCAM, MCM2, MCM3, MET, MIF, MTAP, MYH9, NCAM1, NCSTN, NDRG1, NPC1, NUCB1, NUCLEOLIN, P4HB, PAFAH1B1, PAFAH1B2, PKM, PLSCR1, PPT1, PRDX2, PRDX4, PSAP, PSME3, RAB10, RAB14, RAB5C, RAB7A, RPL12, RPL13, RPL24, RPL26, RPL27, RPL28, RPS15A, RPS3, SDC4, SDCBP, SERPINI1, SLC25A4, SNCA, SND1, SNRPE, SNRPG, SNX1, SNX3, TAGLN2, TCP1, TLN1, TM4SF1, TMEM106B, TSG101, TUBA4A, TWF1, UBE2K, UNC5C, VPS26A, VPS28, VPS4A

Column: 41598_2024_51427_MOESM2_ESM.xlsx-4_shScrDMSO_Jensen_Enrichr-Unnamed_45
Caption: DMSO and shMfn1 TMZ cells, respectively, detected in three replicates per condition (Supplementary Dataset **S1**)  Supplementary Dataset S1
Genes (91): ACTN4, ADAM17, AGRN, ANP32E, ARF5, ATP6V0D1, ATP6V1A, CACYBP, CALR, CANX, CD2AP, CD47, CD9, CDC37, CDC42, CHSY3, COL1A1, CPE, CYB5A, CYCS, DCT, DDR2, DKK3, DNAJA1, EEF1G, ESD, EWSR1, EZR, FIGNL1, FUCA2, GALK1, GAPDH, GAS1, GGH, GLB1, GLO1, GNB1, GNB2, GOT2, H3C1, HNRNPK, HPRT1, HSPH1, IGSF8, ILF3, IQGAP1, KPNB1, LDHB, MAN2B1, MAPRE1, MCM6, MTHFD1, MYH9, NAPA, NDRG1, NEU1, NPM1, PA2G4, PCOLCE, PLAUR, POFUT4, PPID, PPIH, PPT1, PPT2, PRDX1, PRDX3, PSMD12, RAB1A, RAB7A, RPL13, RPL24, RPL26, RPL27, RPL28, RPS2, RPS3, SDC4, SDCBP, SLC3A2, SRSF2, STC1, STIP1, SYNGR1, THOP1, TMEM106B, TPP1, TYRP1, VIM, VPS28, VPS4B

Column: 41598_2024_51427_MOESM2_ESM.xlsx-4_shScrDMSO_Jensen_Enrichr-Unnamed_46
Caption: DMSO and shMfn1 TMZ cells, respectively, detected in three replicates per condition (Supplementary Dataset **S1**)  Supplementary Dataset S1
Genes (92): ACLY, ACO2, ACTN4, ALDOC, APOD, APOE, ATP1A2, ATP6V0D1, ATP6V1A, CALR, CCT6A, CD44, CD63, CD9, CDC42, CDH13, CHMP4B, CHST14, COPA, COPS7A, CPE, CSTB, DDX39B, DDX6, DHFR, DKK3, EEF1A1, EEF1G, EFNA5, ENG, ERP44, EWSR1, EZR, FKBP4, GALM, GAPDH, GART, HPRT1, HSPA4, HSPG2, IGSF8, ITGA6, MAN2A1, MAN2B1, MCM2, MCM5, MIF, NAPA, NCSTN, NECAP2, PA2G4, PACSIN2, PAFAH1B1, PGD, PMEL, PPIA, PPID, PPT1, PRDX1, PRDX4, PROCR, PSAP, PSMB4, PSME3, RAB7A, RDX, RPL13, RPL18, RPL24, RPL26, RPL27, RPL28, SDCBP, SLC25A5, SNX1, SNX2, SNX3, SORT1, SPARCL1, STIP1, SYNGR1, THBS1, TKT, TLN1, TPP1, TWF1, TYR, TYRP1, VPS26A, VPS26B, VPS28, VPS4A

Column: 41598_2024_51427_MOESM2_ESM.xlsx-4_shScrDMSO_Jensen_Enrichr-Unnamed_47
Caption: DMSO and shMfn1 TMZ cells, respectively, detected in three replicates per condition (Supplementary Dataset **S1**)  Supplementary Dataset S1
Genes (89): ACLY, ACO2, ADAM17, AK2, APOD, ARCN1, ATP1A1, ATP6V0D1, ATP6V1A, ATP6V1H, AZGP1, CANT1, CANX, CD9, CHMP3, CST3, DDX6, ENG, ESD, EZR, FIGNL1, FKBP4, FLNB, GAPDH, GNAS, GRB2, H4C1, HNRNPC, HNRNPL, HSP90B1, HSPH1, IDI1, IQGAP1, ITPA, KPNB1, L1CAM, LDHA, LDLR, MCM2, MET, MFGE8, MGAT2, MLANA, MSN, MYH9, NCSTN, NDRG1, P4HB, PKM, PLBD2, PMEL, PPT2, PRDX1, PRDX6, PSMA1, PSMA4, PSMB5, PSPC1, RAB7A, RANGAP1, RAP2B, RBM8A, RPL17, RPL24, RPL26, RPL27, RPL28, RPS2, SDC4, SERPINH1, SHMT2, SLC25A5, SND1, SNX1, SSBP1, ST13, STIP1, STX12, SYNGR1, THBS1, TLN1, TPP1, TXNRD1, VCL, VCP, VIM, VPS26B, VPS28, YWHAZ

Column: 41598_2024_51427_MOESM2_ESM.xlsx-4_shScrDMSO_Jensen_Enrichr-Unnamed_48
Caption: DMSO and shMfn1 TMZ cells, respectively, detected in three replicates per condition (Supplementary Dataset **S1**)  Supplementary Dataset S1
Genes (84): AGRN, AK3, ALDOA, ARL3, ARSB, ATP6V0D1, CALU, CD109, CD2AP, CD44, CD63, COPA, COPG1, COPG2, CORO1C, CP, CPE, CTTN, DCTN2, DKK3, EEF1D, EFNA5, ENG, EZR, FKBP1A, FLII, FN1, GANAB, GAPDH, GLA, GLG1, GPNMB, GSR, HIC2, HNRNPK, HSP90B1, HSPH1, IDI1, L1CAM, LDHB, LTA4H, MAN2B1, MAP4, MCM2, MCM6, MFGE8, MGAT2, MGAT5, NDRG1, NPM1, NUCLEOLIN, PAFAH1B1, PCBP1, PFN1, PGK1, PLBD2, POFUT4, PPA1, PPIA, PRDX1, PRDX2, PRDX6, PSMB3, RPL18, RPL19, RPL27, RPL28, RPS2, RPS26, SDC4, SET, SLC25A5, SNRPE, SNX2, SNX3, ST3GAL1, SYNGR1, SYNGR2, TKT, TSG101, TWSG1, TXN, VCP, VPS28

Column: 41598_2024_51427_MOESM2_ESM.xlsx-4_shScrDMSO_Jensen_Enrichr-Unnamed_49
Caption: DMSO and shMfn1 TMZ cells, respectively, detected in three replicates per condition (Supplementary Dataset **S1**)  Supplementary Dataset S1
Genes (85): AK2, ANLN, ANP32A, ARL3, ASL, ATP1A2, ATP6V0D1, ATP6V1B2, BMP1, BTD, CADM1, CANT1, CANX, CAPRIN1, CD44, COL1A1, COPA, COPG1, COPG2, COPS7A, CORO1C, CP, CST3, DKK3, DLD, DPP7, EEF1D, EZR, FKBP3, FKBP4, FLNA, GAPDH, GLA, GNS, GPC1, GPNMB, HNRNPF, HPRT1, HSPH1, IGF2R, ITPA, LDHB, MET, MYADM, NME1, NPC1, NUCLEOLIN, OAT, PA2G4, PACSIN2, PAFAH1B1, PDXK, PFN1, PLBD2, PLD3, PLTP, PMEL, POFUT4, PPIH, PPT2, PSMA4, PSMD12, PSMD13, RAB10, RAP1A, RPL12, RPL17, RPL18, RPL35A, RSU1, SERPINH1, SHMT2, SLC25A4, SNX1, SNX2, SNX3, SORT1, SRI, SYNGR2, TKT, TSPAN9, TXN, TXNDC5, TXNL1, VPS28

Column: 41598_2024_51427_MOESM2_ESM.xlsx-4_shScrDMSO_Jensen_Enrichr-Unnamed_50
Caption: DMSO and shMfn1 TMZ cells, respectively, detected in three replicates per condition (Supplementary Dataset **S1**)  Supplementary Dataset S1
Genes (82): ADAM17, ADAM9, AGRN, ATP1A1, ATP6V0D1, ATP6V1H, BCAT1, BTF3, CALR, CD109, CD44, CMPK1, COL5A3, COPA, COPS7A, CRIP2, CS, CTSA, DNAJA1, DPP7, EEF1A2, EFNA5, EIF2S1, EXTL2, FKBP3, FLII, GAPDH, GLG1, GPC6, GSTM2, HNRNPA2B1, HSPA4, IGF2R, IQGAP1, LDHB, LDLR, LMAN2, LTA4H, MAGOHB, MCM2, MCM3, MLANA, MTAP, NDRG1, OAT, PACSIN2, PCNA, PKM, PLBD2, PPID, PPM1L, PPP5C, PPT1, PRDX1, RAB5C, RAB7A, RACGAP1, RCC2, RPL11, RPL17, RPL19, RPL24, RPL26, RPL28, RPS26, SDC4, SDCBP, SHMT2, SNX2, SNX3, SPTBN1, STX12, SYNGR1, SYNGR2, TCN2, TSG101, TWF1, TXN, UBE2K, VPS26A, VPS28, VPS4A

Column: 41598_2024_51427_MOESM2_ESM.xlsx-4_shScrDMSO_Jensen_Enrichr-Unnamed_51
Caption: DMSO and shMfn1 TMZ cells, respectively, detected in three replicates per condition (Supplementary Dataset **S1**)  Supplementary Dataset S1
Genes (77): AGT, AHCY, ALDOC, APOE, ARCN1, ARL3, ATF6B, ATP1A2, BTF3, CCL5, CD44, CDH13, CHMP4B, CKB, COL1A1, COPA, COPE, COPG1, COPS7A, DLD, ENG, ERP44, EWSR1, EZR, FDPS, FLNB, FUCA2, GAPDH, GLA, GLG1, GNPTG, GSTP1, H4C1, HSP90B1, HSPA8, HSPD1, IQGAP1, LGMN, MAN1C1, MAN2B2, MCAM, MYADM, NCSTN, PACSIN2, PAFAH1B1, PLD3, PRDX1, PRDX3, PRDX4, RAB7A, RACGAP1, RPL19, RPL28, RPL35A, RPS15A, RPS20, RPS28, RPS3, RSU1, SDCBP, SHMT2, SLC7A1, SNX1, SORT1, SPARCL1, SPTBN1, SRSF2, TCP1, TF, TMEM106B, TSG101, TSPAN9, TWF1, TWSG1, TXN, TXNRD1, VPS26A

Column: 41598_2024_51427_MOESM2_ESM.xlsx-4_shScrDMSO_Jensen_Enrichr-Unnamed_52
Caption: DMSO and shMfn1 TMZ cells, respectively, detected in three replicates per condition (Supplementary Dataset **S1**)  Supplementary Dataset S1
Genes (79): ADAM9, ADH5, AGA, APOE, ATP1A1, ATP1A2, CADM1, CALR, CCT4, CCT5, CD47, CD63, CDH13, CORO1C, EFNA5, EIF2S1, FBLN1, FIGNL1, FKBP4, FLII, FUCA1, GLG1, GNB2, GNS, GOLM1, GOT1, GPC1, GSTM2, GSTP1, HNRNPL, IGF2R, IQGAP1, ITIH2, KARS1, LDHB, LDLR, MAN2A1, MYH9, NCSTN, NDRG1, NEU1, NUCLEOLIN, PA2G4, PFDN2, PLBD2, PLD3, PPIA, PPID, PPP5C, PRDX1, PRDX2, PSMD13, RAB10, RAB14, RAB1B, RAB7A, RACGAP1, RCC2, RDX, RPS26, RPS27, RPS28, RPS3, SDCBP, SHMT2, SNCA, SNRPB, SNX1, ST3GAL6, STRAP, STX12, SYNGR1, TCN2, TKT, TSPAN4, TXN, VCL, VPS26A, VPS4B

Column: 41598_2024_51427_MOESM2_ESM.xlsx-4_shScrDMSO_Jensen_Enrichr-Unnamed_53
Caption: DMSO and shMfn1 TMZ cells, respectively, detected in three replicates per condition (Supplementary Dataset **S1**)  Supplementary Dataset S1
Genes (78): ADH5, AGT, AP2B1, ATP6V0D1, CALU, CANX, CD63, CYCS, DDX6, EFNA5, ESD, EZR, FIGNL1, FKBP3, FLII, FUCA2, FUS, GAPDH, GLO1, GNB1, GNPTG, GNS, HNRNPK, HSP90B1, HSPA8, HSPA9, HSPD1, IDH1, IGSF8, IQGAP1, L1CAM, LDHA, LDLR, LGALS3BP, LGMN, MAP4, MASP1, MSN, MYH9, NAPA, NCAM1, NCSTN, NDRG1, NEU1, PCBP1, POFUT4, PPIC, PPP5C, PRDX1, PSMD13, PSME3, RCC2, RPL13, RPL26, RPL27A, RPL35A, RPS20, RPS28, SDC4, SDCBP, SERPINH1, SHMT2, SNX1, SOD1, SORT1, SPTBN1, SRI, ST13, SYNGR1, SYNGR2, TAGLN2, THBS1, TSPAN4, TSPAN9, USP14, VPS26B, VPS28, VPS4A

Column: 41598_2024_51427_MOESM2_ESM.xlsx-4_shScrDMSO_Jensen_Enrichr-Unnamed_54
Caption: DMSO and shMfn1 TMZ cells, respectively, detected in three replicates per condition (Supplementary Dataset **S1**)  Supplementary Dataset S1
Genes (84): ADH5, AHCY, APEX1, APOD, APOE, ARF4, ARL3, ATP1A1, CALM1, CBX1, CD47, CDC37, CDC42, CHSY3, CLN5, COPE, COPG2, COPS7A, CP, DDX5, DYNC1H1, EEF2, ESD, EZR, FASN, FLII, FUCA2, GALK1, GGH, GLG1, GNS, GPNMB, GSTM1, HNRNPK, HSPA4, HSPA8, ITGA6, L1CAM, LMAN2, LRRC4B, MYL12A, NCSTN, PA2G4, PABPC1, PACSIN2, PCBP2, PFKP, PFN1, PGK1, PMEL, PPIB, PPT1, PRDX1, PRDX2, PRDX6, PSAP, RAB11A, RAB14, RAB1A, RAB7A, RAP1A, RCC2, RDX, RPL12, RPS20, RPS27, SDC4, SHMT2, SLC25A5, SLC7A1, SNCA, SNX1, SNX2, SOD1, ST3GAL6, SYNGR1, SYNGR2, THBS1, TSPAN4, TXN, TYRP1, UGP2, VCL, VPS26B

Column: 41598_2024_51427_MOESM2_ESM.xlsx-4_shScrDMSO_Jensen_Enrichr-Unnamed_55
Caption: DMSO and shMfn1 TMZ cells, respectively, detected in three replicates per condition (Supplementary Dataset **S1**)  Supplementary Dataset S1
Genes (74): ADH5, AP2B1, APOE, ARF3, ARL3, ATP6V1A, C2, CADM1, CALR, CCT8, CDK2, CHST14, COL1A1, CORO1C, CST3, DCPS, ECM1, EEF2, EHD1, EIF2S1, EIF4G1, ESD, EZR, GLG1, HNRNPC, HNRNPF, HSPA8, HSPH1, IDH1, IGF2R, IQGAP1, L1CAM, LTA4H, MAN2A1, MARCKSL1, MDH1, MET, MGAT2, MGAT4B, MGAT5, NAP1L1, NCSTN, PA2G4, PACSIN2, PFN1, PLD3, PMEL, POFUT4, PSMB4, PSMC6, RAP1A, RBM8A, RPL12, RPL13, RPL24, RPL27A, RPL28, RPS24, SDCBP, SERPINH1, SLC3A2, SNX1, SNX2, SORT1, STIP1, SYNGR2, THBS1, TLN1, TPP1, TSPAN9, TYRP1, UGP2, VCP, VPS26A

Column: 41598_2024_51427_MOESM2_ESM.xlsx-4_shScrDMSO_Jensen_Enrichr-Unnamed_56
Caption: DMSO and shMfn1 TMZ cells, respectively, detected in three replicates per condition (Supplementary Dataset **S1**)  Supplementary Dataset S1
Genes (73): APEX1, APOD, APOE, C2, CCL5, CD63, CHST14, COPA, COPG1, CS, CTSA, CYCS, DCTN2, DPP7, EFNA5, EHD1, EZR, FBLN1, GAPDH, GLG1, GNAI2, GNAS, GOT2, GPI, GRB2, HSP90B1, HSPA4, HSPA8, HYOU1, IGF2R, IQGAP1, ITGB1, LDHB, MAN2A1, MAN2B1, MDH2, MLANA, NCAM1, NCSTN, NDRG1, NEU1, PAFAH1B1, PFN1, PPIA, PRDX1, PRDX3, PRDX4, PRDX6, PSMA7, RAB10, RAB11A, RAB1B, RAP1A, RDX, RPL18, RPS2, RPS20, RPS23, RPS26, RPS3, SEMA4C, SLC16A1, SNCA, SNX2, SPTBN1, SRI, ST3GAL1, SYNGR2, TAGLN2, TINAGL1, TSG101, TXN, TYR

Column: 41598_2024_51427_MOESM2_ESM.xlsx-4_shScrDMSO_Jensen_Enrichr-Unnamed_57
Caption: DMSO and shMfn1 TMZ cells, respectively, detected in three replicates per condition (Supplementary Dataset **S1**)  Supplementary Dataset S1
Genes (73): AGA, APOE, ARCN1, ATP1A2, C2, CALR, CD44, CDC42, CDK2, CLIC4, CLN5, CLTC, COL1A1, COPE, EHD1, EZR, FASN, FIGNL1, FLNA, FN1, GLG1, GNPTG, GNS, GOT2, GPC1, GPC6, GPNMB, GSN, GSTM2, H3C1, HNRNPC, HPRT1, HSP90B1, HSPA8, HSPD1, IDH2, IMPA1, LDHA, LDHB, LMNA, LRRC4B, MET, MSN, NDRG1, NEU1, NPM1, NSFL1C, NUCB1, PACSIN2, PCBP1, PGK1, PLTP, POFUT4, PPT2, PRDX3, PSAP, PSMB5, RAB5C, RAB7A, RPL18, RPS20, RPS24, RPS28, SEMA4C, SERPINH1, SET, SMPDL3A, SPTBN1, STX12, TF, THBS1, TSPAN9, TXN

Column: 41598_2024_51427_MOESM2_ESM.xlsx-4_shScrDMSO_Jensen_Enrichr-Unnamed_58
Caption: DMSO and shMfn1 TMZ cells, respectively, detected in three replicates per condition (Supplementary Dataset **S1**)  Supplementary Dataset S1
Genes (74): ADH5, ALDOA, AP2B1, APOD, ARPC2, ASL, ASNS, CADM1, CALU, CCT5, CCT7, CDC42, COPA, COPG2, CS, CX3CL1, DDX6, EHD4, EIF4H, EIF5, FN1, FSTL1, G3BP1, GAPDH, GGH, HNRNPC, HSPA4, HSPA9, HSPD1, HSPH1, IQGAP1, LAMC1, LDHB, LGMN, LMAN2, MAN2A1, MAP4, MDH1, NAPA, NCSTN, NDRG1, PACSIN2, PAFAH1B2, PLD3, PPID, PPP5C, PRDX1, PRDX2, PRDX3, PSAP, PSMB3, RAB10, RACGAP1, RCC2, RDX, RPL26, RPLP1, RPS2, RPS23, RPS26, RPS27, SDC4, SDCBP, SNX3, ST3GAL1, ST3GAL6, TIMP1, TPT1, TSPAN4, TSPAN9, UBE2I, UBE2N, VAT1, VPS4B

Column: 41598_2024_51427_MOESM2_ESM.xlsx-4_shScrDMSO_Jensen_Enrichr-Unnamed_59
Caption: DMSO and shMfn1 TMZ cells, respectively, detected in three replicates per condition (Supplementary Dataset **S1**)  Supplementary Dataset S1
Genes (72): ADAMTS4, AHCY, ANGPT2, ANLN, APOE, ARPC1B, ATIC, ATP6V1H, CADM1, CALM1, COPG1, CYCS, EEF2, ENG, EXTL2, FASN, FLII, FLNA, FUCA2, GGH, GLB1, GLG1, GNPTG, GRN, HNRNPK, HSP90AB1, HSPA8, HSPH1, KPNB1, L1CAM, LDHA, LDHB, MAP4, MAPRE1, MCAM, MDH1, MLANA, MSN, NAP1L1, NCSTN, PACSIN2, PAFAH1B2, PCBP2, PGK1, PLD3, PRDX2, PSAP, PSMB1, RAB11A, RAB14, RACGAP1, RPL17, RPL19, RPL27A, SDCBP, SERPINH1, SNX1, SORT1, SPTBN1, SRI, ST3GAL1, ST3GAL6, STC1, SYNGR2, TCN2, TF, TLN1, TPP1, TSPAN4, TYR, UPF1, VPS4A

Column: 41598_2024_51427_MOESM2_ESM.xlsx-4_shScrDMSO_Jensen_Enrichr-Unnamed_60
Caption: DMSO and shMfn1 TMZ cells, respectively, detected in three replicates per condition (Supplementary Dataset **S1**)  Supplementary Dataset S1
Genes (71): ANXA6, AP2B1, APEX1, APOD, ATP6V1H, C2, CCL5, CCT5, CD44, CHMP2A, CHST14, DUSP3, EHD1, EHD4, FASN, FBLN1, FIGNL1, FUS, FZD7, GANAB, GNAI2, GNAS, GPC1, GPC6, GRB2, GSTP1, HEXB, HNRNPK, HSP90B1, HSPA2, HSPA4, IGF2R, ITM2B, LDHA, LMAN2, LTA4H, MAN2B2, MAP4, MDH2, MGAT2, NCSTN, NPM1, P4HB, PA2G4, PACSIN2, PFN1, PPID, PPP5C, PRDX2, PRDX4, PRDX6, RAB11A, RAB5C, RBM8A, RDX, RPLP0, RPS24, RPS4X, SNCA, SNX1, SNX2, SPTBN1, ST3GAL6, STIP1, TBCA, TSPAN4, TYR, TYRP1, UAP1L1, VCL, VPS26A
